Source: Rummagene, which extracts columns of genes from supplementary tables. Genes are given as human symbols even where the study used another organism, and not in the table's order.

Genes (10): SLC2A6 SLC2A12 SLC2A7 SLC2A13 SLC2A1 SLC2A2 SLC2A11 SLC2A3 SLC2A5 SLC2A4
Column: v1.xml-Table_1-Isoform

Paper: PMC3430470
